Paper: PMC12894925
Gene lists read by software from the paper's tables and supplementary files (Rummagene). Names were converted to human gene symbols, whatever the organism studied; row order is not kept.

Column: 41419_2026_8448_MOESM3_ESM.xlsx-Table_S4-Supplementary_Table_S4_Gene_list_and_expression_data_corresponding_to_the_heat_map_in_Fig_5C
Genes (42): CCL2, SAA2, RELB, CDKN1A, ADIPOQ, SOCS3, DUSP4, DUSP5, BIRC5, ATF3, JUNB, SAA1, SOX9, FGL1, MMP9, SLC2A1, FGF7, NQO1, MAFF, GSTM3, MAP3K9, GDF15, EGR1, GADD45A, DUSP10, TNF, PDK4, AXIN2, SOD2, LDHA, HIF1A, ERBB3, MCL1, HMOX1, MAP3K8, DUSP16, WEE1, PPARGC1A, IL6, MYC, TXNIP, FOS
